Source: Rummagene, which extracts columns of genes from supplementary tables. Genes are given as human symbols even where the study used another organism, and not in the table's order.

Genes (11): CAPN5, CAPN7, ITGA2B, KLK10, KLK11, MMP10, MMP14, MMP23B, RNF128, SEC11A, SPPL2C
Column: v1.xml-Table_1-Gene_Symbol

Paper: PMC3098887
